Paper: PMC6185909
Gene lists read by software from the paper's tables and supplementary files (Rummagene). Names were converted to human gene symbols, whatever the organism studied; row order is not kept.

Column: 41467_2018_6620_MOESM10_ESM.xlsx-ST7-Unnamed_2
Caption: Supplementary Data 7
Genes (5): ALMS1, CPS1, NAT8, SLC28A2, GATM

Column: 41467_2018_6620_MOESM18_ESM.xlsx-ST15-Unnamed_2
Caption: high linkage disequilibrium with the known GWAS index SNPs. (Supplementary Note 1, Supplementary Data **15**)  Supplementary Data 15
Genes (9): ZNF518B, SLC17A4, SLC22A12, SLC17A1, SLC2A9, GCKR, SLC17A3, ABCG2, INHBC

Column: 41467_2018_6620_MOESM24_ESM.xlsx-ST21-Unnamed_4
Caption: Supplementary Data 21
Genes (60): PIP5K1B, RREB1, SLC34A1, PRKAG2, RNF32, KCNQ1, UBE2Q2, SLC16A9, MAF, GCKR, SLC47A1, WDR37, TFDP2, WNT7A, RFX3, SHROOM3, KBTBD2, DAB2, CACNA1S, A1CF, BCAS1, TMEM171, DACH1, NAT8, SLC2A9, ETV5, TP53INP2, AP5B1, CASP9, VEGFA, IGFBP5, ABCG2, WDR72, SYPL2, HLF, NFATC1, HNF4G, SKIL, LRP2, SIPA1L3, IGF1R, INHBB, CST3, SDCCAG8, SLC6A13, UMOD, B3GNT4, INHBC, SLC13A3, PTPRO, NFKB1, TSPAN9, SLC7A9, SLC22A2, NFAT5, PDZK1, ATXN2, CPS1, DPEP1, STC1

Column: 41467_2018_6620_MOESM15_ESM.xlsx-ST12-Unnamed_3
Caption: 1 × 10−6 in both primary and secondary meta-analyses are reported in Supplementary Data **12**  Supplementary Data 12
Genes (8): ZNF518B, SLC17A4, SLC17A1, INHBC, SLC2A9, GCKR, ABCG2, SLC22A12

Column: 41467_2018_6620_MOESM12_ESM.xlsx-ST9-Unnamed_2
Caption: levels identified 16 variants as exome-wide significant (p < 7.8 × 10−8, Supplementary Data **9**)  Supplementary Data 9
Genes (9): GCKR, ABCG2, ZNF518B, SLC22A12, SLC17A1, SLC2A9, SLC17A4, NRXN2, WDR1
